Gene lists read by software from the paper's tables and supplementary files (Rummagene). Names were converted to human gene symbols, whatever the organism studied; row order is not kept.

Genes (298): ABHD12B ACADL ACBD4 ACOT4 ADAD1 ADGRG5 ADPRH AGBL3 AKR1C3 ALDH3A1 AMBP ANKLE1 APLN ARFGEF3 ASXL2 ATP23 ATP2A3 ATP2C2 BARX2 BDH1 BHMT BST2 C12orf56 C19orf18 CA1 CACNA1A CAMK2B CAPN10 CASP3 CBLC CBLN2 CCDC102B CCDC144A CCHCR1 CCNK CCSER2 CDH20 CDIN1 CEACAM1 CEACAM6 CFAP20DC CFAP61 CFAP91 CHDH CLCA1 CLEC4G CLRN1 CLTA COCH COL4A4 CPAMD8 CPO CPT1A CRACR2B CRB1 CRIP3 CRYBB1 CRYBB3 CSAD CYBB CYP11A1 DAB2 DAPL1 DBT DCAF7 DCT DEF6 DEFB132 DEUP1 DGKB DHRS9 DIPK1C DLX6 DNAJC24 DNHD1 DOCK8 DPH6 DYDC2 EIF1 ELN ELOA2 EMX1 ENG ENTPD1 EPB41L4A EPB41L4B EPHA6 EPHX3 EPN3 ERC1 ERMP1 ERVH48-1 ESPN F10 FAM162B FAM184A FAM47C FBXO28 FBXO36 FMO3 FMR1NB FOXE1 FOXG1 FPR3 FRMD4B FXYD2 GC GH2 GIPC2 GJB3 GLYATL1 GNAL GNRH1 GPR18 GPR3 GRIN3A GRP GRTP1 GSAP GSTO2 HCK HHEX HPDL HPN HPS1 HTR2C ICA1 IFNGR1 IGF2BP3 IL12RB2 INPP5B INTS14 IRAK3 ITGA2B KCNA4 KCNH7 KCNK12 KCNK17 KCNK5 KDF1 KIZ KLRC4 KLRG2 KMT2A L3MBTL1 LARGE2 LCK LHFPL3 LHX2 LHX9 LPL LRRC69 LTB4R MAB21L1 MACC1 MAGEB6 MAP4K1 MARVELD3 MATK MCCC2 MCFD2 MEGF11 MKLN1 MLXIPL MORF4L2 MPL MSMB MTARC2 MTMR7 MUC15 MUC20 MYH3 MYO7A NCF2 NFE2 NLRP10 NPAT NPFF NPR3 NRXN2 NTRK2 OGDHL PAH PAQR5 PARD3B PDE4A PDE5A PEX2 PGR PIEZO2 PLA2G12B PLEKHG4 POU3F1 PPM1N PRDM14 PRKCB PRRT1 PRSS37 PRTG PSMB8 PTPN5 PYY RAP2B RASGEF1A RASGRP2 RASSF6 RAX RBBP9 RBFOX3 RBM34 RDM1 RFESD RGS14 RHOJ RHOV RRM1 RSPO4 RTTN S100A8 S100A9 SAMSN1 SCN1A SEMA4A SEMA6B SERPINA3 SHISA8 SIX2 SIX6 SLC19A3 SLC27A2 SLC27A5 SLC38A9 SLC4A9 SLCO1A2 SLFN5 SMOC1 SNTG2 SNX32 SOX2 SPPL2B SPRR1B SPTA1 SUSD3 SUSD4 SYCP1 SYK SYNE4 TAF4B TARS1 TBC1D8 TBX5 TCF15 TCP11L2 TDRD12 TESMIN TFAP2C TFF1 THEMIS2 THRA TLL1 TLR4 TLX1 TMC5 TMEM107 TMEM196 TMEM38A TMEM45B TMPRSS13 TMPRSS2 TMPRSS3 TNFSF11 TNNC2 TNNI3 TNPO2 TRAF2 TREML4 TRIM10 TRIM14 TRIM29 TRIM31 TTC39A TTLL5 TXLNB UBR2 UNC93A UPK1A VASH1 VPS13C VWDE VWF WIPF3 WSCD2 ZBTB16 ZBTB33 ZNF277 ZNF417 ZNF672 ZNF883
Column: NIHMS49277-supplement-4.xls-Sheet1-Unnamed_2

Genes (1959): A2ML1 AARS1 AASS ABCA7 ABCB6 ABCB7 ABCC2 ABCG2 ABHD12B ACAA2 ACADSB ACAN ACAP1 ACAT1 ACE2 ACOT13 ACOT4 ACOT9 ACOXL ACP5 ACSL5 ACSS3 ACTA1 ACTN2 ACVR1C ADAMTS2 ADAMTSL1 ADCY2 ADCY8 ADD2 ADD3 ADGRE2 ADGRG2 ADGRG5 ADM ADPRH ADTRP AEBP2 AFDN AFF1 AFP AGBL2 AGMAT AGO2 AHI1 AIF1 AIFM2 AIG1 AJUBA AK5 AKAP1 AKAP7 AKR1A1 AKR1B10 AKR1C1 AKR1C2 AKR1C3 AKR1D1 ALDH3A2 ALDOB ALG10 ALKAL2 ALOX12 ALOX5 ALPG ALPK3 AMBP AMELY AMPD3 ANGEL2 ANGPTL1 ANGPTL4 ANKH ANKHD1 ANKLE1 ANKRD10 ANKRD11 ANKRD55 ANKS6 ANO1 ANO10 ANXA3 AOX1 AP1S2 AP2B1 AP3B2 APLNR APOA1 APOA2 APOA4 APOB APOBEC3B APOBEC3G APOC1 APOC2 APOC3 APOE APOL1 AQP11 AQR ARFGEF1 ARFGEF2 ARFGEF3 ARHGAP23 ARHGAP25 ARHGAP26 ARHGAP28 ARHGAP29 ARHGAP36 ARHGAP4 ARHGAP42 ARHGAP45 ARHGAP9 ARHGDIG ARHGEF10 ARHGEF28 ARHGEF6 ARL11 ARNT ARRB1 ARSG ARSL ART5 ASB5 ASCC3 ASMT ASMTL ASNS ASPH ASPHD1 ASS1 ATAD3B ATCAY ATF7IP2 ATG3 ATG5 ATIC ATL2 ATP11A ATP12A ATP1B2 ATP2A3 ATP6V0A2 ATP6V0D2 ATP6V1C1 ATP6V1G3 ATP6V1H ATP8A2 ATP8B3 ATP9B ATRNL1 ATXN7L1 AUNIP AVL9 AZIN1 B3GALNT1 B3GALT5 B3GNT2 B3GNT3 B3GNT7 B4GALT1 B4GALT4 B4GALT6 BAG2 BATF3 BAZ1B BCL2L11 BCL2L14 BCL3 BDH1 BEND6 BEST1 BEST2 BEST4 BEX1 BICD1 BICDL1 BIK BLVRA BLVRB BMAL2 BMP10 BMP2 BNC2 BORCS5 BPTF BRAP BSPRY BST2 BTD BTLA BTN3A1 BTNL8 C10orf88 C11orf58 C12orf56 C16orf54 C17orf75 C1GALT1 C1R C1S C22orf15 C5orf47 C5orf58 C7orf57 C9orf40 CA12 CA13 CABP4 CABYR CACNA1G CACNB2 CADPS CALCA CALCB CALN1 CAMK2D CAMK2N2 CAPG CAPN12 CAPRIN2 CARD10 CARD11 CARMIL2 CARNMT1 CARS1 CARTPT CASK CASP1 CASP10 CASP3 CASP8 CATSPER1 CATSPERE CAVIN3 CBLC CBS CCDC110 CCDC125 CCDC141 CCDC169 CCDC172 CCDC24 CCDC33 CCDC60 CCDC66 CCDC70 CCDC81 CCDC88A CCHCR1 CCKBR CCL26 CCL7 CCNA1 CCNB2 CCNC CD109 CD1D CD200 CD226 CD24 CD244 CD274 CD28 CD2AP CD302 CD44 CD47 CD55 CD72 CD74 CD8A CD9 CDA CDC14B CDC37L1 CDC42BPA CDC50B CDCP1 CDH12 CDH26 CDK6 CDK7 CDKN2C CDR2 CDRT15 CDX4 CEACAM1 CEACAM3 CEBPB CEBPZ CELF4 CEP83 CER1 CFAP20DC CFAP46 CFAP91 CFAP95 CFAP97 CFC1 CFHR3 CFLAR CFTR CGA CGAS CHAC1 CHCHD7 CHDH CHGA CHIC1 CHODL CHRM3 CHRNA9 CHST13 CHST4 CHST7 CHURC1 CIART CIDEB CILP2 CIMAP3 CKB CKLF CLCN4 CLDN11 CLDN18 CLDN19 CLDN23 CLDN7 CLDND2 CLEC2B CLIC4 CLMP CLN8 CLTRN CLYBL CMKLR1 CMTM4 CMYA5 CNGA1 CNGA4 CNIH3 CNIH4 CNMD CNTNAP2 CNTNAP3 COA6 COBL COCH COL5A3 COL6A1 COL6A2 COL6A3 COL9A3 COLEC11 COMTD1 COQ3 COX17 COX6A1 COXFA4L2 CPEB1 CPM CPN1 CPNE9 CPO CPT1A CPXM2 CR2 CRB3 CREB3L3 CRIP1 CRIP3 CRYM CSF1 CSH2 CSMD2 CSNK1E CSPG5 CST1 CST2 CST4 CSTA CTAG2 CTCFL CTH CTSC CTSE CTSS CTSV CUL7 CUZD1 CXCL1 CXCL2 CXCL3 CXCL5 CXCL6 CXCL8 CXCR4 CYB561D2 CYB5R2 CYBB CYLD CYP11A1 CYP19A1 CYP26A1 CYP27A1 CYP2A13 CYP2B6 CYP2C9 CYP2E1 CYP2F1 CYP2S1 CYP4B1 CYP4X1 DAPK2 DAZAP2 DBF4B DBT DCAF12L1 DCAF17 DCAF4 DCAF8 DCLK1 DCLK3 DCP2 DCPH1 DCUN1D5 DDAH1 DDC DDT DDX25 DDX59 DDX60 DEF6 DEFA6 DEFB1 DEGS1 DENND2C DENND4B DENR DEPDC7 DEPTOR DESI2 DFFA DGCR2 DGKB DHDDS DHDH DHX37 DIAPH2 DIDO1 DLG2 DLG3 DLL3 DMC1 DMKN DMXL1 DNAH14 DNAH9 DNAJA2 DNAJB5 DNAJB6 DNAJC13 DNAJC21 DNMT3A DNMT3L DNPEP DOCK1 DOCK2 DOCK5 DOHH DPEP1 DPF3 DPH3 DPH5 DPH6 DPP4 DPP7 DPPA2 DPPA3 DPPA4 DPPA5 DR1 DRAM2 DRC11 DSCAM DTNA DTWD1 DTWD2 DUOX1 DUSP15 DUSP16 DUSP5 DYNLT5 DYRK1A EARS2 EBI3 ECEL1 ECHDC2 ECHDC3 ECPAS ECRG4 ECSCR EDA EDNRB EFCAB13 EFCAB14 EGR4 EIF2AK4 EIF4A2 EIF4E3 EIF4G3 ELL2 ELMO1 ELMOD2 ELOVL4 ELOVL5 ELOVL7 ELP2 EML2 ENO2 ENPP1 ENPP5 ENTPD6 ENTREP1 EOGT EOMES EPB41L4B EPB41L5 EPCAM EPHA1 EPHA8 EPHX3 EPM2AIP1 EPN1 EPS15 EPSTI1 ERBB4 EREG ERMP1 ERO1A ERVH48-1 ERVW-1 ESCO1 ESD ESR1 ESRP1 ESRP2 ESRRB ESYT2 ESYT3 ETNPPL ETS2 EVC2 EXOC3L1 EXOC6B EYA3 F10 F11 F11R F12 F2 F3 F7 FA2H FAABTP FAAP100 FABP1 FABP5 FABP6 FADS2 FAIM FAM110C FAM124A FAM124B FAM133A FAM162B FAM169A FAM174B FAM174C FAM177A1 FAM184A FAM20A FAM20C FAM222B FAM227B FAM24B FAM3B FAM3C FAM9A FASTKD4 FBLL1 FBN2 FBXL14 FBXL5 FBXO3 FBXO36 FBXO45 FCHO1 FCRL5 FCSK FECH FETUB FGA FGB FGD4 FGD5 FGD6 FGF12 FGF13 FGF16 FGF17 FGF2 FGF22 FGF4 FGFBP1 FGFR1 FGFR1OP2 FGFR4 FGG FHDC1 FHL5 FKBP11 FKBP1A FKBP1B FKBP4 FKBP5 FLT1 FLT4 FLVCR1 FLVCR2 FMO5 FOXA2 FOXA3 FOXD3 FOXF1 FOXH1 FOXI1 FOXN3 FOXO1 FOXQ1 FRAS1 FRY FSHB FTCD FUT1 FUT2 FUT4 FXYD5 FYRD1 FZD4 FZD5 FZD7 G0S2 GABARAPL1 GABBR2 GABRA5 GABRB3 GABRG1 GABRG2 GABRR3 GAL GAL3ST1 GALC GALNT12 GALNT14 GALNT6 GALNT7 GAP43 GARIN1B GARIN5A GATA4 GATA6 GATAD2A GATM GBP4 GCC2 GCH1 GCK GCKR GCLM GCNT1 GCNT2 GDAP1L1 GDF3 GDF5 GET4 GFM1 GFPT1 GFPT2 GGCT GH1 GH2 GHRHR GID4 GIGYF1 GIMAP6 GIPC2 GIT2 GJA4 GJB1 GJB2 GLB1L3 GLIPR1L1 GLIS1 GLT1D1 GLUL GLYATL1 GM2A GMDS GMFB GMPR GNA14 GNAL GNAO1 GNAS GNB5 GNGT2 GNMT GNPDA1 GNPTAB GNRH1 GOLT1A GOT1 GPATCH2L GPD1 GPIHBP1 GPM6B GPR143 GPR160 GPR176 GPR180 GPR27 GPR39 GPR65 GPRASP3 GPRC5B GPT2 GRAP GRB10 GRB14 GRB7 GRIA3 GRK6 GRK7 GRPR GRSF1 GSAP GSC GSDMD GSKIP GSR GSTA1 GSTA3 GSTM4 GSTO1 GSTO2 GSTT1 GSTT2 GTF2E1 GUCA1A GUCY2C GULP1 GYPA GYPB GYPE HACD1 HACD4 HACL1 HAGHL HAS2 HAX1 HBB HCK HCN1 HCN4 HDAC4 HDAC9 HELB HELLS HENMT1 HEPACAM2 HERC4 HERC5 HERC6 HES2 HEXB HEXIM1 HEY2 HGF HHEX HHIPL2 HHLA1 HINFP HINT3 HLA-A HLA-DQB1 HLA-F HLTF HLX HMGB3 HMGCS2 HMOX1 HNF1A HNF1B HNF4A HNF4G HOPX HOXA10 HOXB4 HOXD10 HP HPD HPGD HPN HPS1 HPS3 HPX HRC HRK HSD11B2 HSD17B12 HSD3B2 HSPA2 HSPD1 HTATIP2 HTR2C HTR7 HTRA3 HVCN1 HYCC1 HYKK ICA1 ICAM1 ICAM3 ICAM4 ICOSLG IDH3A IDO1 IFI30 IFI35 IFIT3 IFITM1 IGFBP1 IGFBP6 IGHMBP2 IGIP IGSF1 IGSF10 IHH IL12RB2 IL15 IL18R1 IL1A IL1B IL1R2 IL1RAP IL1RAPL2 IL20RA IL20RB IL33 IL6 IL6R ILDR1 INF2 INHBB INHBE INO80D INPP5B INPP5F INSR INVS IQCF5 IQCH IRAK2 IRAK3 ISCA1 ISG15 ISG20 ISX ITGA2B ITGAM ITGB5 ITM2A ITPK1 ITPR3 IVD JADE1 JAK2 JARID2 JPH1 JRK KANK1 KANK3 KAT6B KBTBD3 KCMF1 KCNE3 KCNIP3 KCNJ16 KCNK12 KCNK17 KCNK5 KCNMB1 KCNQ3 KCNS1 KCP KCTD15 KDM4C KDR KDSR KEL KHDC1 KICS2 KIDINS220 KIF13A KIF16B KIF17 KLB KLF4 KLF7 KLHL34 KLHL4 KLHL7 KLK10 KLK13 KLK15 KLKB1 KLRG2 KMT5B KNDC1 KRAS KRT25 KRTAP4-1 KRTCAP3 KRTDAP KYNU L2HGDH L3MBTL1 L3MBTL4 LACTB LAMA2 LAMA4 LANCL3 LARGE2 LARP1B LCK LCN2 LCN8 LCP1 LDHD LEFTY1 LEFTY2 LGALS1 LGALS12 LGALS2 LGALSL LGI2 LHFPL4 LHPP LHX4 LHX9 LIFR LILRA2 LILRB3 LIPI LLGL2 LOC728743 LONRF1 LPAR3 LRAT LRCH1 LRFN4 LRG1 LRIG2 LRP8 LRRC2 LRRC23 LRRC41 LRRC59 LRRC63 LRRC75A LRRC8D LRRC8E LTBR LUC7L2 LY75 LYAR LYL1 LYN LYPLA1 LYPLAL1 LYZ MACC1 MAD2L2 MADCAM1 MAGEB2 MAGI1 MAL2 MALL MAN1C1 MAN2A1 MANEAL MAP2K1 MAP3K8 MAP4 MAP4K1 MAP7 MAP7D2 MAPK1 MAPK9 MAPKAP1 MARVELD2 MARVELD3 MASP1 MAT1A MATK MATN3 MBD2 MBOAT1 MC3R MCF2 MCOLN2 MCOLN3 MCPH1 MCRIP2 MCTP2 MCU ME1 MED14 MEDAG MEF2A MEIOB MELTF MEP1A MEP1B MESP1 MESP2 METTL15 METTL27 MFAP3L MFHAS1 MGAT4A MGAT4C MGST2 MIB2 MICAL2 MICB MID1IP1 MIDN MIP MIPOL1 MKRN1 MLPH MLX MMP1 MMP10 MMP24 MMP25 MNAT1 MNMIP1 MNX1 MOBP MOCOS MOSPD2 MOXD1 MPDU1 MPP1 MPPE1 MPV17L MRAP2 MRGPRF MRPL16 MRPL2 MRPL41 MRPL55 MRPS18C MRPS30 MRS2 MRTFB MS4A2 MS4A6E MSMO1 MT1E MT1F MT1G MT1H MT1HL1 MT1M MT1X MT2A MT4 MTA3 MTARC2 MTHFD1L MTHFD2 MTHFD2L MTIF2 MTMR12 MTMR3 MTMR8 MTO1 MTRF1 MTTP MUC12 MUC3A MUC3B MUC6 MVB12A MX1 MX2 MYBPC2 MYC MYCT1 MYEOV MYL3 MYL4 MYL7 MYO1E MYO3B MYOZ3 MYRIP MYSM1 MZT1 N4BP2L2 N4BP3 NACA NALF2 NANOG NAPA NAPG NAPRT NAT16 NCKIPSD NCR1 NDRG2 NDUFAF4 NDUFAF7 NECAB1 NEDD4L NEFH NEGR1 NELL1 NEMP1 NETO1 NFATC1 NFATC2IP NFE2L3 NFIA NFIX NFS1 NFX1 NGLY1 NHLRC3 NIPAL3 NKPD1 NLGN4Y NLK NLN NLRP12 NLRP7 NMB NME3 NMI NMNAT3 NMRK2 NMU NOC3L NOCT NODAL NOL7 NOPCHAP1 NOSTRIN NOXO1 NPAS1 NPAS2 NPC1 NPL NPPA NPPB NPR1 NPR2 NPSA NPTX1 NPTX2 NPY1R NPY5R NQO1 NQO2 NR4A2 NRP1 NRROS NSMCE1 NSUN5 NSUN7 NT5M NTS NUDT13 NUDT21 NUDT7 NUMB NUP37 NUP54 OAS1 OAS2 OCLN ODAD3 OGDH OGDHL OLAH OLFM2 OLFML3 OLIG2 OMA1 OPA1 OPALIN OPLAH OPRL1 OR3A2 OR5P2 OSBPL10 OSBPL1A OSCAR OSMR OTUD7B OVOL2 OXCT2 OXNAD1 P2RX5 PADI3 PAH PAK1 PAK2 PALD1 PAM16 PAPSS2 PAQR5 PARP12 PARP14 PARS2 PARVB PATJ PBX2 PCBD2 PCDHAC1 PCED1B PCMT1 PCNX2 PCSK1 PCSK6 PDCD2L PDE11A PDE4C PDE6B PDE6G PDGFRA PDZD4 PDZK1 PEX26 PFKFB2 PGM1 PHC1 PHF11 PHF19 PHF7 PHF8 PHGDH PHKA1 PHTF2 PHYH PIAS2 PIEZO2 PIF1 PIGL PIK3CB PIK3CD PIK3R5 PIM2 PIPOX PITPNC1 PIWIL2 PKD1L2 PKLR PLA2G12A PLA2G12B PLAAT3 PLAAT4 PLAAT5 PLAC1 PLAUR PLBD1 PLCL2 PLCXD3 PLEKHA5 PLEKHB1 PLEKHG4 PLIN2 PLIN5 PLLP PLPP1 PLPP2 PLPPR5 PLSCR1 PLSCR2 PMAIP1 PNKD PNLIPRP2 PNLIPRP3 PNMA3 PNP PNPT1 PODXL POLG2 POLR1D POLR3D POLR3G POP4 POPDC3 POU2AF3 POU5F1B POU6F1 PPARGC1B PPEF1 PPM1B PPM1J PPM1N PPP1R14A PPP1R16B PPP1R35 PPP1R3B PPP2R1B PPP2R2C PPP2R5A PPP2R5C PRB3 PRDM14 PRKAA1 PRKAB2 PRKCB PRKCQ PRLR PROCR PRODH PROK2 PROM1 PRPH2 PRR13 PRRT1 PRUNE2 PSG1 PSMB8 PSMB9 PSMD6 PTAR1 PTCHD1 PTEN PTER PTGDR PTGDS PTGR1 PTGS1 PTK2 PTPMT1 PTPN11 PTPN22 PTPN4 PTPN5 PTPRZ1 PURB PUS7L PVRIG PYCARD PYCR2 PYROXD2 PYY QPCT QRSL1 RAB10 RAB15 RAB17 RAB20 RAB29 RAB3B RAB3C RAB42 RAB43 RAB7B RABEPK RABGAP1L RABGGTB RABL3 RAC2 RAD50 RAD51B RALA RALGPS1 RANBP17 RAP1GAP RAP1GAP2 RAP1GDS1 RARRES2 RASD1 RASEF RASGEF1A RASGRP2 RASIP1 RASL12 RASSF6 RAVER2 RBFA RBFOX3 RBIS RBM17 RBM47 RBM7 RBMX RBP4 RBP7 RBPMS RBPMS2 RCAN3 RDM1 RECK RECQL5 REN RENBP REPS2 RERE RESF1 RFESD RFFL RGL3 RGMB RGS1 RGS10 RGS14 RGS2 RGS3 RHBDD1 RHCE RHEB RHEBL1 RHOF RHPN2 RIIAD1 RILP RIPK2 RIPOR2 RIPOR3 RIPPLY3 RNASE1 RNASET2 RND2 RNF114 RNF125 RNF128 RNF213 RNF5 RNLS ROR1 RORA RPF2 RPL13 RPL22L1 RPL39L RPP25 RPRM RPS24 RRAS2 RRM1 RRP12 RSPO4 RSRP1 RTCA RTN4IP1 RTP1 RUNX3 RXRG S100A14 S100A16 S100A6 S100Z SACK1F SACK1G SACM1L SAMD1 SAMHD1 SAMSN1 SAR1A SARDH SAT1 SATB2 SBSPON SCAF4 SCARF1 SCG3 SCG5 SCGB3A2 SCLY SCNN1A SCNN1G SCO1 SDHD SDR16C5 SEC24A SEMA4A SEMA6A SEMA6D SEMG1 SENP6 SEPHS1 SERINC5 SERP1 SERPINB1 SERPINB3 SERPINB9 SERPIND1 SERPINE2 SERPINI1 SFRP1 SFT2D1 SFTPA2 SFTPB SGMS1 SGPP1 SH2B3 SH2D2A SH2D3A SH3BGR SH3D19 SH3GL2 SH3GL3 SHFL SHLD2 SHMT2 SHROOM1 SHTN1 SIGLEC7 SINHCAF SIRT1 SIX4 SKIC8 SLAIN2 SLC10A2 SLC10A4 SLC11A2 SLC12A6 SLC13A3 SLC13A5 SLC14A1 SLC15A1 SLC15A3 SLC16A1 SLC16A10 SLC16A5 SLC17A4 SLC17A6 SLC17A9 SLC19A3 SLC1A2 SLC1A3 SLC22A17 SLC22A2 SLC22A3 SLC24A4 SLC25A16 SLC25A18 SLC25A21 SLC25A27 SLC25A29 SLC25A43 SLC25A44 SLC25A51 SLC27A3 SLC27A5 SLC2A3 SLC30A5 SLC35A3 SLC35D2 SLC35G2 SLC37A1 SLC38A5 SLC39A14 SLC39A4 SLC43A1 SLC44A1 SLC44A4 SLC47A1 SLC4A11 SLC4A7 SLC4A8 SLC52A1 SLC52A3 SLC5A9 SLC66A3 SLC6A15 SLC6A4 SLC6A6 SLC7A3 SLC9B1 SLCO1A2 SLCO4C1 SLITRK2 SLPI SMAGP SMIM24 SMPDL3B SMS SNAPC1 SNTB1 SNTB2 SNTG1 SNTG2 SNX16 SOAT2 SOCS4 SOHLH2 SOX15 SOX17 SOX2 SP140L SPAG4 SPANXC SPATA6L SPATS2L SPIB SPIN3 SPINK13 SPINK2 SPINT1 SPSB2 SPTLC2 SRD5A3 SREK1IP1 SRRM3 SRXN1 SRY SSBP1 SSH1 SSH3 SSTR1 SSX1 SSX3 ST14 ST6GAL1 ST6GALNAC5 ST8SIA3 ST8SIA4 STAB1 STAMBPL1 STAT5A STAU2 STC1 STC2 STEAP1 STEAP2 STEAP3 STK17B STK32A STK32C STMN1 STRN STX3 STYK1 SULT1C2 SULT2A1 SULT2B1 SULT4A1 SUSD2 SUSD3 SVOPL SWAP70 SYAP1 SYN1 SYN2 SYN3 SYNE4 SYPL2 SYT4 SYT6 TAF15 TAF1D TAF4B TAGAP TAP2 TAPBPL TARS1 TARS2 TBC1D1 TBC1D23 TBC1D32 TC2N TCEA1 TCF15 TCN2 TCP11L1 TCP11L2 TDRD12 TDRD7 TDRP TEAD4 TEKT3 TENT5B TENT5D TEP1 TERF1 TESPA1 TET1 TFAP2C TFB1M TFCP2L1 TFF1 TFF3 TFPI TFR2 TFRC TGDS TGIF1 THADA THBS4 THEMIS2 THNSL2 THRA THSD4 THY1 TIE1 TIMM13 TIMM23 TJP2 TKT TLE1 TLE6 TLR3 TM6SF1 TMC5 TMC6 TMED5 TMEM121B TMEM125 TMEM135 TMEM144 TMEM145 TMEM158 TMEM161B TMEM167A TMEM170A TMEM171 TMEM185A TMEM200B TMEM223 TMEM232 TMEM268 TMEM37 TMEM38A TMEM42 TMEM61 TMEM63A TMEM64 TMEM74B TMEM87B TMEM92 TMOD1 TMPRSS11E TMPRSS2 TMT1B TMTC3 TNFAIP6 TNFRSF11A TNFRSF11B TNFRSF13C TNFRSF25 TNFRSF8 TNFSF11 TNFSF12 TNFSF13 TNIP2 TNNC2 TNNI3 TNNT1 TNP1 TNRC6C TOMM70 TOP1MT TOR4A TP53INP1 TP63 TPCN1 TPCN2 TPK1 TPMT TPST2 TRA TRAF5 TRD TRHDE TRIB3 TRIM14 TRIM2 TRIM4 TRIM47 TRIM54 TRIM6 TRIM7 TRNAU1AP TRNP1 TRPA1 TRPC6 TRPM6 TRPV2 TSC2 TSHR TSLP TSPAN7 TSPO TTC17 TTC22 TTC39A TTC39B TTC39C TTLL5 TTN TUBA4A TUBB2A TUBGCP3 TULP2 TXN TXNDC12 TXNDC9 UAP1L1 UBE2W UBE3B UCN2 UCN3 UGGT2 UGP2 UGT2A3 UGT2B28 UGT8 UNC13A UNC45B UNC93A UNC93B1 UPP1 UQCC1 USO1 USP13 USP15 USP18 USP25 USP28 USP31 USP32 USP33 USP36 USP44 USP45 USP53 USP9X UTF1 VANGL1 VASH2 VCL VEGFA VENTX VEPH1 VGF VIL1 VMA21 VPS13B VRK2 VRTN VSIG10 VSIG10L VWA1 VWA5A VWA8 VWDE WARS1 WASHC4 WASL WDR12 WDR27 WDR36 WDR59 WDR72 WDR89 WFDC2 WIPF1 WIPF3 WNT8A WSCD1 WWC1 WWC2 WWP1 XCL1 XPO5 YARS1 YBX3 YIPF6 ZAR1 ZC3HAV1 ZC3HAV1L ZCCHC2 ZCCHC4 ZDHHC19 ZDHHC2 ZDHHC22 ZDHHC23 ZFAND4 ZFC3H1 ZFP64 ZFYVE28 ZIC3 ZMYM2 ZMYM6 ZMYND12 ZNF101 ZNF165 ZNF175 ZNF215 ZNF296 ZNF331 ZNF350 ZNF382 ZNF391 ZNF397 ZNF398 ZNF407 ZNF449 ZNF483 ZNF496 ZNF518A ZNF57 ZNF583 ZNF585A ZNF589 ZNF595 ZNF600 ZNF611 ZNF614 ZNF626 ZNF630 ZNF682 ZNF688 ZNF691 ZNF701 ZNF71 ZNF75D ZNF778 ZNF789 ZNF81 ZNF835 ZNF836 ZNF883 ZNF90 ZNF93 ZSCAN10 ZXDC ZYG11A
Column: NIHMS49277-supplement-5.xls-Sheet1-Unnamed_2

Genes (1121): AAGAB ABAT ABCA13 ABCB1 ABCG1 ABHD12 ABHD13 ACADL ACKR3 ACTA2 ACYP2 ADAMTS16 ADAMTS18 ADAMTS6 ADAMTSL1 ADARB1 ADCY6 ADGRB3 ADGRG1 ADGRL3 ADRB1 AFF2 AGBL3 AGPAT3 AGPAT4 AJUBA AK9 AKT3 ALDH1A1 ALDH1A2 ALDH5A1 ALDH8A1 ALG9 ALPK1 ALX1 AMOT AMPH ANAPC7 ANKRD1 ANKRD13B ANKRD44 ANO3 ANO4 ANXA1 AOPEP AP3M1 AP5M1 APBA2 APCDD1 APLN APLP1 APPBP2 ARHGAP20 ARHGAP35 ARHGEF17 ARID5B ARK2C ARL15 ARL3 ARL4C ARLN ARNT2 ARPP21 ARSD ASAP2 ASCL1 ASTN1 ASXL1 ASXL2 ASXL3 ATMIN ATOH8 ATP10D ATP11B ATP2C2 ATP5F1E ATP6V0E2 ATP7A ATRNL1 B4GALNT4 BACH2 BAHCC1 BARX2 BCL2 BCL6 BDH2 BEND5 BEND7 BHMT BMP1 BMP4 BMP7 BNIP3L BOC BORCS7 BRWD1 BTBD19 C14orf132 C19orf18 C1orf105 C1orf116 C1orf198 C1orf21 C1orf53 C2orf68 C5 C5orf24 C5orf46 CA3 CABLES2 CABP7 CACNA1A CACNA1C CACNA1G CADM1 CADM2 CADM4 CAMK1D CAMK2G CAMK4 CAPN6 CAST CATSPERE CBFA2T3 CBLN2 CC2D2A CCDC106 CCDC146 CCDC148 CCDC160 CCDC171 CCDC184 CCDC3 CCDC50 CCDC85A CCDC92 CCL2 CCNG2 CCNK CD47 CD99L2 CDC20B CDH20 CDH4 CDH6 CDH7 CDH8 CDK19 CDK20 CDK5 CDKN2A CDKN2B CDON CEL CELF2 CELSR2 CENPV CEP104 CEP41 CFAP184 CFAP206 CFAP410 CFAP44 CFAP61 CFAP91 CHD3 CHST15 CIRBP CITED1 CLCA1 CLCA2 CLDN1 CLEC18A CLEC4G CLHC1 CLIC3 CLIC5 CLIP3 CLRN1 CLSTN2 CLXN CNPY4 CNTN3 CNTN4 CNTN5 CNTN6 COL11A1 COL17A1 COL2A1 COL4A4 COL4A5 COLGALT2 COMMD4 CORO1A COX20 COX7B CP CPAMD8 CPE CPS1 CRB1 CRB2 CRIM1 CRIP2 CRYAA CRYAB CRYBB1 CRYBB3 CRYGC CSAD CSMD1 CSRNP3 CTF1 CTNND2 CTXN1 CUEDC1 CUL5 CXCL13 CXCL14 CXXC4 CYFIP2 CYP1A1 CYP24A1 CYP27C1 CYP39A1 CYP46A1 CYTH2 DAAM2 DAB2 DACH1 DAPL1 DCAF4L1 DCAF7 DCC DCDC1 DCLK2 DCN DCT DCTN2 DCUN1D5 DCX DDHD1 DDX50 DEFB132 DENND11 DENND2A DENND3 DENND5B DENND6B DEUP1 DHRS2 DHRS9 DIO2 DIP2A DIP2C DIPK1C DIRAS3 DIXDC1 DKK1 DLX2 DLX3 DLX5 DLX6 DMAC1 DMD DMRT2 DMRT3 DMRTA2 DNAAF4 DNAH9 DNAI4 DNAJC1 DNAJC18 DOCK10 DOCK8 DOK6 DPP7 DPYSL4 DPYSL5 DSC1 DST DUSP1 DYRK1B E2F2 EBF3 EDN3 EFCAB3 EFEMP1 EFNA1 EFNA5 EFR3B EGLN1 EIF1 EIF2AK1 EIF5 ELAC1 ELFN1 ELL ELN ELOVL2 EMCN EMILIN3 EML5 EMSY EMX1 EMX2 ENAH ENC1 ENG ENOX1 ENOX2 EPB41L4A EPHA4 EPHA6 EPM2AIP1 EPN3 ERAP1 ERFE ERG ERICH5 ERP27 ESAM EVA1A EVC EYA1 EYA2 EYA4 F5 FAHD1 FAM107A FAM110B FAM13B FAM13C FAM149B1 FAM47C FAT3 FAT4 FBLN7 FBN1 FBN2 FBRS FBRSL1 FBXL17 FBXO28 FBXO32 FBXO42 FBXO9 FBXW8 FGF18 FGF9 FHL1 FHOD3 FIGN FILIP1 FILIP1L FJX1 FKBP7 FMO3 FMR1NB FOSB FOSL2 FOXC1 FOXC2 FOXE1 FOXE3 FOXG1 FOXP1 FOXP2 FOXP4 FRMD3 FRMD4B FSIP1 FSTL1 FXYD6 FZD1 FZD10 FZD2 GABRA2 GABRA3 GAD2 GAS1 GAS2 GASK1B GATA2 GATA3 GC GDF10 GFRA1 GIT2 GJB3 GJB5 GLI3 GLIS3 GLRB GOPC GPA33 GPER1 GPM6A GPR155 GPR161 GPR162 GPR18 GPSM1 GRIK2 GRIN3A GRIP1 GRP GSK3B GTF2H5 GTF2IRD2 GUCA2A GUCY1A1 H1-2 H2AC8 H2AZ2 H2BC9 H3C10 H3C6 HBEGF HCAR3 HDAC8 HDAC9 HES1 HES5 HEY1 HEYL HHAT HIPK2 HMCN1 HMGA2 HMX1 HNMT HNRNPM HOMER3 HOMEZ HP1BP3 HS2ST1 HS6ST2 HSD17B2 HSPA5 HTR2B HYAL3 ID2 ID3 ID4 IDH2 IDNK IER5L IFIT5 IFNAR1 IFT22 IFT38 IFT57 IFT81 IFT88 IGDCC3 IGFL2 IGSF9 IKZF2 IL17D IL1RAPL1 IL26 IL7R ING4 INPP5D INTS4 IP6K3 IPO9 IQCE IQCH IQCK IRS1 IRX1 ISL1 ISM1 ITGA4 ITGB6 ITGBL1 ITIH3 ITIH5 ITPKB ITPRID2 JAG1 JAKMIP2 JUND KALRN KANK4 KAT2B KATNAL2 KAZN KBTBD11 KCMF1 KCNA1 KCNA4 KCNC1 KCNH5 KCNH7 KCNIP4 KCNJ13 KCNJ15 KCNJ2 KCNMA1 KCTD1 KDM1A KDM3A KDM6B KHDRBS2 KIAA1217 KIAA1549 KIAA1958 KIRREL1 KIRREL2 KLHL14 KLHL22 KLHL29 KLHL31 KLHL5 KLHL8 KLRC4 KMO KNG1 KREMEN1 KRT17 KRT23 KRT5 KRT6A LCAT LCOR LEPROT LGI1 LHX2 LHX3 LHX9 LIM2 LIMK2 LIX1 LMF1 LMLN LMO1 LMO3 LMOD1 LNPEP LONP2 LOX LPCAT2 LPL LRATD1 LRCH3 LRP12 LRP4 LRRC27 LRRC37A3 LRRC4C LRRC69 LRRN3 LSAMP LTB4R LUZP1 LYLDT1 LYPD1 LYPD3 LYPD6 LYST LZTFL1 MAB21L1 MAB21L2 MACF1 MACROH2A1 MAF MAFB MAGEB6 MAK MAMDC2 MAN2A2 MAP2 MAP3K20 MAP6 MAP6D1 MAST4 MATCAP2 MATN2 MBD2 MBD5 MBNL2 MCF2L MCFD2 MCHR2 MCPH1 MDFIC MECOM MEF2C MEGF11 MEGF6 MEGF9 MEIS1 MEIS2 MEIS3 MEOX1 MESP1 METRN MEX3B MFAP5 MIA MIB2 MIMS2 MITF MKLN1 MLLT11 MLLT3 MMP11 MMP16 MMRN1 MN1 MOCS2 MPHOSPH6 MRPS14 MRPS22 MSI2 MSRB3 MSX2 MTCH2 MTDH MTHFD1 MTHFD2L MTR MTUS2 MUC15 MUC19 MUC4 MVB12B MXRA7 MYH3 MYLIP MYO5B MYO7A MYOZ2 N4BP2L2 NAA38 NAIP NAV1 NBEA NBPF10 NCALD NCAM1 NCF2 NCOA6 NCS1 NDST4 NEDD9 NELFCD NELL1 NF1 NFATC3 NFATC4 NFE2 NFYA NGEF NGF NICOL1 NIN NIPAL4 NIT1 NKAIN4 NKAPD1 NKX2-5 NME5 NMT2 NOG NOL4 NOL4L NOVA1 NPFF NPR3 NR2F1 NR2F2 NREP NRGN NRIP1 NRK NRSN2 NRXN1 NRXN2 NRXN3 NSD3 NSUN6 NTF3 NTF4 NTRK2 NTRK3 NUB1 NUCB2 NUTF2 NWD2 NXPH2 OCA2 ODF2 OGFOD1 OLFM3 OLFML1 OLIG1 OPN3 OR51E2 ORAI2 OSR2 PACS2 PAK3 PAK5 PALMD PAPPA PAPPA2 PARD3 PARD3B PAX6 PCDH17 PCDH7 PCDH9 PCDHB10 PCDHB11 PCDHB14 PCDHB3 PCDHB4 PCDHB6 PCGF5 PCM1 PCP4 PCSK5 PDCD4 PDE10A PDE1A PDE1C PDE3A PDE4A PDE4D PDE5A PDGFC PDGFD PDIK1L PDK2 PDLIM7 PDZRN3 PDZRN4 PEG10 PELO PEX2 PEX39 PGAP1 PGGT1B PGM5 PHC2 PHLDB2 PHYHIPL PI15 PIGC PIGL PIGM PIK3C3 PIK3R1 PIK3R3 PITX3 PKIA PKNOX2 PKP4 PLCD3 PLCL1 PLCXD2 PLEKHA8 PLEKHG1 PLEKHG4B PLVAP PLXNA2 PLXNA4 PLXNC1 POGK POLR3B POSTN POU3F1 PPM1F PPP1R14C PPP1R3E PPP2R5B PPP2R5C PRDM16 PREPL PRKACB PRKCA PRKD1 PROX1 PRR14 PRR3 PRRX2 PRSS23 PRTG PSPC1 PTCHD4 PTGR3 PTPRD PTPRO PTPRR PXMP2 PYGO1 QRICH2 RAB33A RAB36 RAB3IP RAB40B RAB9B RAI1 RALGDS RALYL RAP2B RARB RASSF2 RAX RBBP6 RBBP9 RBM3 RBMS2 RBMS3 RBPMS RCAN1 RDH10 RECK REEP1 RELN REM2 REV3L RFX2 RGL1 RGS12 RGS5 RHOBTB1 RHOJ RIMBP2 RIMS1 RIN3 RNASEH2C RNF145 RNF152 RNF180 ROBO2 RPL15 RPP30 RPRML RPS23 RPS6KA2 RSF1 RSL1D1 RSPH4A RTL5 RTL6 RTTN RUSC2 RXRA RXYLT1 RYR3 S100A8 S100A9 S100B S1PR1 S1PR3 SAMD5 SAMSN1 SAMTOR SAP30 SARM1 SCAND1 SCD5 SCHIP1 SCN1A SCN2B SCN3A SCN9A SCRG1 SCRN3 SCUBE3 SDC2 SDK1 SDK2 SEC14L2 SELENOP SEMA3A SEMA3C SEMA3E SEMA3F SEMA5A SERPINA3 SERPINB7 SERTAD2 SESN3 SETBP1 SETD7 SEZ6L SFN SFRP2 SGCD SH2D3C SHISA2 SHROOM3 SIAE SIK2 SIN3A SIX2 SIX3 SIX6 SKA2 SKIDA1 SLC17A8 SLC1A4 SLC20A2 SLC2A1 SLC2A11 SLC48A1 SLC5A3 SLC6A16 SLC8A1 SLFN5 SLIT2 SLITRK6 SLN SMAD9 SMARCD3 SMIM8 SMOC1 SNCA SNX32 SNX33 SOBP SORBS2 SORCS2 SOSTDC1 SOX11 SOX6 SOX9 SPARCL1 SPECC1 SPHK1 SPOCK1 SPPL2B SPRR1B SPRR3 SPTBN1 SPTLC3 SPX SRGAP3 SRR SRSF11 SRSF8 SS18 SSBP2 SSU72 ST6GALNAC2 ST6GALNAC5 ST7L ST8SIA2 STMN3 STON2 STS STX6 STXBP4 STXBP6 SUCO SUFU SULF1 SULT1E1 SUSD4 SV2C SYDE2 SYK SYNE1 SYNPO2 SYNPR SYTL4 TANC1 TANC2 TBC1D16 TBC1D9 TBX1 TBX2 TBX5 TCERG1L TCF12 TCF4 TCIM TCP11L2 TCTN1 TENM2 TENM4 TET2 TFAP2A TFAP2B TFDP2 TFEC TGFB2 TGFB3 TGFBR1 TGM2 THBS3 TIFA TIGD3 TIGD7 TINCR TLE4 TLL1 TLL2 TLR4 TLX1 TMED10 TMED4 TMEFF2 TMEM106C TMEM107 TMEM117 TMEM132C TMEM169 TMEM170B TMEM178A TMEM237 TMEM255A TMEM40 TMEM45B TMEM86B TMOD2 TMPRSS13 TMPRSS3 TMTC2 TNFRSF19 TNRC18 TNS1 TOM1L2 TOR1A TP53INP1 TP63 TPPP3 TRIL TRIM13 TRIM29 TRIM55 TRIM9 TRMT9B TRPC4 TRPM3 TSC22D2 TSGA10 TSPAN10 TSPAN11 TSPAN12 TSPYL1 TSPYL4 TTC28 TTC3 TTLL11 TTLL7 TTYH2 TUG1 TXLNB TXNDC17 TYRP1 UBE2J1 UBE2QL1 UBE3B UGGT2 UNC5C UPK1B UQCR10 USP3 USP47 VAPA VASH1 VCF2 VCPIP1 VEGFD VIT VPS13B VPS53 VWF WASF1 WLS WNT2 WNT2B WNT4 WNT5B WSCD2 WWC1 XPA XPNPEP3 YAF2 ZBTB1 ZBTB16 ZCCHC18 ZDHHC17 ZEB2 ZFC3H1 ZFHX3 ZFHX4 ZFX ZHX1 ZKSCAN1 ZNF124 ZNF17 ZNF250 ZNF346 ZNF395 ZNF428 ZNF436 ZNF467 ZNF500 ZNF503 ZNF518B ZNF521 ZNF536 ZNF618 ZNF641 ZNF664 ZNF672 ZNF711 ZNF750 ZNF771 ZNF804A ZNF821 ZNF84 ZNF862
Column: NIHMS49277-supplement-3.xls-Sheet1-Unnamed_2
Caption: these, 94.9 ± 0.3% were also GFP (or Tomato) positive, confirming their exogenous nature (**Supplementary Table 4**)

Genes (357): A2M ABCA9 ABCB1 ACAP1 ACKR3 ACTA1 ACTA2 ADAM12 ADAMTS6 ADGRE2 AFF4 AGR3 ALDH5A1 ANKRD44 ARID5B ARMC3 ASXL3 ATP6V1C2 ATXN1 B3GALNT2 BEND6 BIRC3 BMP1 BMP7 BRD8 C1QTNF6 C1QTNF7 C1S C1orf53 C5orf46 C7 CACNG4 CAPSL CARNS1 CBFA2T2 CCDC125 CD226 CD274 CD44 CDC20B CDH12 CDH18 CDH26 CDK5R2 CDKL2 CEBPD CFAP126 CFAP276 CFAP298 CFAP53 CGAS CLCA2 CLDN11 CLEC2B CLEC2D CLIC3 CLMN CLSTN2 CLXN CNTN6 COL11A1 COL15A1 COL17A1 COL6A1 COL6A3 COPZ2 COQ8A CPB1 CPM CSTA CTF1 CTU2 CXCL13 CXCL14 CYP19A1 CYP24A1 DCAF4L1 DCN DCX DDR2 DEFA4 DENND4B DICER1 DKK4 DMD DMP1 DMRTA2 DNMT3A DOCK10 DOCK2 DOCK5 DOP1A DRC1 DST DUOX1 EDA EDDM3B EFCAB13 EGFL6 ELMOD1 EMCN EML6 ENPP1 ENTPD6 EPAS1 EPHA3 EPPIN ERAP2 ERG ESYT3 F3 FAM81B FBN1 FBXL8 FBXO9 FGG FOSL2 FOXA2 FOXP2 FOXP4 FPR1 FRMD3 FSTL5 GABRA3 GAL GALNT6 GAS1 GATA6 GBP1 GDF5 GJB2 GJB5 GLIPR1 GLIPR1L1 GNA14 GPATCH2 GPR162 GPR34 GPR39 GRK4 GRM5 GSTA1 GUCY1A1 H3C6 HAVCR2 HBD HECTD2 HGF HHIP HNRNPD HOATZ HOXB4 HOXD10 HPCAL4 HS6ST3 HSF5 IFI35 IFIT3 IGFL2 IL17RE IL22RA1 IL6 IL6R INVS ITGB6 ITGBL1 ITIH5 ITPKB ITPRID2 KANK4 KCNE4 KCNIP4 KCNMA1 KCNMB1 KCTD4 KDM6B KIDINS220 KLHL1 KRT14 KRT16 KRT17 L2HGDH LAMA2 LAMB3 LAYN LGALS1 LIMS1 LMBRD1 LOX LPCAT2 LRAT LRRC39 LRRC46 LRRC63 LSAMP LYLDT1 MAP3K7CL MAP7 MATN2 MBD5 MCF2 MCMBP MET MFAP5 MIB2 MICALL2 MMP1 MS4A6E MSRB3 MT1E MTUS2 MX1 MXRA7 MYL1 MYL7 MYO16 NAA30 NAT2 NCOA2 NEDD9 NELL1 NEUROD1 NFATC2 NHLH1 NKAIN2 NKD1 NKTR NNMT NOG NOL4 NR4A3 NRK NRXN3 NUP50 NUTM2B NWD2 OAS1 OLIG2 OPRL1 OR51E2 OSR2 PADI2 PCP4 PDE1A PDE4DIP PDE6B PDLIM4 PHLDB2 PHTF2 PITRM1 PLAC1 PLN PNLIPRP3 POLR3B POSTN PPP1R16B PPP1R3E PRRX2 PSCA PSMB9 PTGES PTPRC PTPRR QTMAN RAB7B RBP4 RDH10 RGCC RGS10 RGS12 RGS13 RUNX2 RYR3 S1PR1 SAMD5 SCD5 SCRG1 SDCCAG8 SDK2 SDR16C5 SERP2 SERPINB7 SFN SGCD SH2D1B SHROOM4 SI SLC17A6 SLC22A3 SLC39A12 SLPI SOX6 SPACA9 SPAG6 SPEF1 SPON1 SPTBN1 SPTLC3 SST SSU72 ST7L STAT6 STXBP6 SYCP3 SYNPO2 SYT12 TANC2 TBX1 TBX2 TDO2 TDRD9 TFEC TFG TGFB2 THRA TLL2 TMEM132C TMEM176A TMEM52B TNFAIP6 TNNT2 TNPO1 TP53INP1 TRIM4 TRPC7 TRPM3 TSNAXIP1 TTC17 TYR UAP1L1 UBASH3B UBE2QL1 UBE2W UCN2 USP18 VASH1 VDR VEGFD VEPH1 VIRMA VMA21 WDR31 WFDC3 WNT2 WNT2B WWC1 XPO7 ZIC1 ZMYND10 ZNF208 ZNF215 ZNF3 ZNF33B ZNF365 ZNF407 ZNF469 ZNF641
Column: NIHMS49277-supplement-6.xls-Sheet1-Unnamed_2

Paper: PMC3480718
